Paper: PMC12330160 (part 3 of 10)
Source: Rummagene, which extracts columns of genes from supplementary tables. Genes are given as human symbols even where the study used another organism, and not in the table's order.

Column: 12967_2025_6908_MOESM1_ESM.xlsx-sheet_4-Unnamed_24
Genes (332): DOCK3, MAP3K21, KHDRBS2, SASH1, MACC1, SLC15A2, CTNNB1, PTPRU, KAT2B, DNMT1, POLR1F, NUB1, CPQ, DNAH12, LRP1B, CTAGE6, CFAP54, FASTKD1, WDFY3, KRAS, DSG4, SSC5D, USP24, MAP3K5, FBN3, KCNJ6, BRD8, INPP5B, DNAH3, ASCC3, OR4N2, KCNA4, PON2, USP10, DYSF, WDR87, CYLC1, STOML3, FANCI, STXBP5L, OFD1, SCML4, SMARCA2, SPG11, SUPT20H, OR2L13, KLHL38, ACTN2, FBXW10B, H2BC14, ZNF385B, AKAP4, RNF17, CTAGE15, KCNJ13, NOMO1, MUC4, SLC49A4, OR7E24, DNAJC24, CRYBG3, HPD, HERC1, CCNE2, P2RY1, FMN1, DENND2C, PPP6C, FAM133A, PROS1, HMCN1, ZNF585B, NBPF15, NGLY1, EDA, ULK2, TSBP1, CBY2, MCF2L2, AFF3, CFAP91, CCT8L2, CADM3, FBXW7, FYB1, LRRC37A3, DNAJC2, ZFPM2, KAT7, P2RX7, COL6A3, POLR2B, ECT2, CACNA1E, ANXA1, TRHR, CEP104, PCNX3, HCN4, WDTC1, ZNF280A, SERPINA4, DCAF1, PTPRH, ZMAT1, MAN1A2, ZFP37, FAM47B, PIK3CB, TRPC6, ABCB10, MS4A14, EEA1, MPO, F13A1, RGS4, TTC6, PRAME, TP53, CNNM2, SEMA3A, GGCX, ZNF23, RTN1, LONP2, CHD2, DEPDC4, TAF4, SMAD4, PDE1C, MYO16, EEF1AKMT1, SPATA31H1, URGCP, TAGAP, VPS13A, ACVR1B, SLFN11, ZNF774, GP2, RP2, USF3, SERPINB13, RASGRP3, MME, RAB3IP, DERA, TGFBR3, NWD2, SMG6, CDC27, YTHDC1, ZC3H13, PALMD, ZNF518A, SLC24A1, SFI1, CHD8, ZNF606, KLHDC2, ADAMTS19, PHKA1, CFAP46, LRRC37A2, TPTE2, EIF3H, LYST, CATSPERT, FAN1, TOX, ZNF492, MARK1, ZNF528, SSH2, SLFN12, SLC8A1, EPYC, MAP3K2, KRT17, BPTF, MBOAT2, CSMD1, MTRR, ASTN2, DNAJC25, INHBA, FMN2, TOGARAM1, ESR1, ZNF790, NSD1, TBC1D8B, AMY2A, FKBP7, DNM3, CDH6, PCDHB4, USP29, CRYBB1, ERBB2, SIK2, PDZD2, CHRNA6, ZNF311, FEZ1, KL, SEMA6D, ATP2B4, TOPORS, ZBTB46, DICER1, KRT40, TGOLN2, NOTCH2, SORT1, NIM1K, INSYN2B, ZFP92, ALOX5, PIK3CA, CAMTA1, TUBGCP3, DNM2, GOLGB1, IDE, TTC12, SMARCD2, TRPC7, ITGB6, ASNSD1, VIRMA, SLC9A4, FBXO15, CLXN, PCBP1, INSIG2, SRSF5, DUOX1, ZNF106, BBS2, MFSD1, DZIP3, GTF3C2, TRIP10, ESPNL, SDC2, AXIN2, RIMBP2, ZNF571, SLC38A1, PCDHB15, KIAA1549, APC, HEPH, USP25, KIF20B, YLPM1, KIAA0408, DCDC1, RBM44, TBC1D7, ANOS1, SMC6, HERC5, CSF2RA, SPARC, HS3ST3B1, PAPPA, METTL25, NKX6-1, FRMPD2, ST8SIA4, CCDC181, SPATA31A3, PSME4, TENT4A, ATP13A5, SLC6A3, CHMP7, VPS50, PRDM1, CDC20B, DACT1, ABCA5, PTPRF, MSH2, WWC2, KCNJ1, RASGRP2, KCNC1, SLC17A2, GRM8, MCC, TMCO4, MYO18B, NOC3L, SUGCT, TSHZ1, HELZ, RBBP7, GPR158, ZNF14, SCN1A, ZNF329, F8, TBX3, EID1, KIT, ZFP36L2, NNMT, FBLN7, HLF, GAS2L3, SUCLA2, ITGB3, AMER1, PUS7L, SYN1, ATXN2, ATP8B4, TRANK1, CNTNAP4, NEXMIF, HHATL, CFAP61, SLFN13, TOP1, SCN7A, LIX1, OR10G8, PDE3B, NRAS

Column: 12967_2025_6908_MOESM1_ESM.xlsx-sheet_4-Unnamed_25
Genes (45): KIF4A, MCF2, ERBB4, PLK1, RPTOR, PTEN, IGBP1, GNGT1, KL, TAF1, RGL1, RET, MED12, PRKAR2B, TP53, ITK, ACVR2A, PTPN11, SYNGAP1, RB1, KRAS, TUB, TFDP1, GRIA2, WDR87, RASA1, DMXL2, MS4A2, ACTBL2, PIK3CA, NBN, EGR1, CCNH, LRPPRC, SMARCA2, HUWE1, WDR13, ACTL7B, AURKC, NRAS, AGTR2, ARHGAP9, TRPC5, IRS1, PRKCD

Column: 12967_2025_6908_MOESM1_ESM.xlsx-sheet_4-Unnamed_26
Genes (23): INTS4, CCM2, RAB3B, PFKP, AFAP1L2, SLC25A30, GMCL1, SLC37A4, ATP2A1, SLC25A17, ZC4H2, ZBTB20, ANKS1A, DNAH2, PMEL, CPT1A, GOLM2, AK2, IRAG2, MCC, DHDDS, NEMP1, ZNF709

Column: 12967_2025_6908_MOESM1_ESM.xlsx-sheet_4-Unnamed_27
Genes (878): RASA1, XRN1, NRAP, HECTD1, AKAP13, MYCBP2, SLC15A2, CDH13, CPS1, ACADM, AGTPBP1, SLC8A3, TMPO, GRIA1, ATP2A1, NCAM1, SYK, TAF4, TLR8, ADAM12, MAP3K5, TNRC6B, MLH3, EPHA4, PC, TEX10, DSCAM, CYLD, FBXW7, CNTNAP1, PI4KA, MYOM2, AGGF1, HMMR, CP, SVEP1, SEC24B, AMY2A, GRIN3A, TRIM55, KCNH5, VTN, TRAF3IP2, ERBB3, NOTCH4, KIT, CEP250, IL31RA, FLG, AKAP9, CCNT2, EEA1, PTPRT, MKI67, GRIA2, LRP4, CNTNAP4, ROCK1, SYTL2, RIMS1, CNGA2, RGL1, DHX36, RTN1, CADPS, HPD, MED13, DMD, SPAG6, HUWE1, CROT, BRCA2, SMC1B, USP25, MYO3A, SOS1, MAP1B, PCBP1, TOPBP1, PIK3CA, CEP350, LARP1, AURKC, NEO1, ZZEF1, TCERG1, TRO, MYLK, ARID1B, ADAR, KIAA1217, NRXN2, GRM1, ADCY8, SLIT2, MYO9A, CDH8, GUCY2F, COL9A1, PCK1, MYO6, GBF1, ATP2B2, PRKD1, GAPVD1, COL4A1, TCF7L2, BIRC3, FASN, ARID1A, ADCY1, SCN5A, TNKS2, BRWD1, DMBT1, ITGA10, BMPER, PPFIA2, EPHA6, SNX13, TGFB2, NOM1, ANKS1A, FLNA, ERBB4, NRK, TNXB, ZNF607, PAPPA2, LAMB1, NOC2L, RUNX1T1, TACC2, LEPR, MAPKBP1, FGF5, CATSPER1, ARAP3, ABCA4, CENPF, LRP1, HSP90B1, PTPRC, NSD1, SLC4A4, NOTCH2, TLE3, HGF, GALNT2, SIM1, ACACA, CLTC, PHIP, ADCY2, GLIS3, RAD50, PLXNC1, PAPPA, CUL2, MED12, ERCC6L, PRKCG, GALNT5, TOP2A, TEX11, RASGRP1, FRYL, COL6A3, CD22, SPAG16, EPS15, TPO, ABCD2, TLL1, MIB1, IL18R1, BPI, ZNF382, SUCLA2, PIK3CG, EDNRB, ZNF439, KCNJ1, CD163, TNR, TNS1, SLC6A5, COL7A1, NEUROD1, BPTF, ITIH2, MYH4, SLC26A8, MEIS2, PLG, LPA, MAP3K4, AR, BTAF1, USP9X, CACNA1B, TRERF1, DNAI1, EP400, AKAP11, DRD5, CFHR5, MICAL3, GJA8, ZNF354A, PCDHA4, SMAD2, INTS1, CDON, GCC1, NRG3, SIN3A, PRDM1, AKAP3, RBBP6, CACHD1, ARHGAP29, C7, HIF1A, POLE, PRKCB, PDZD2, NR0B1, TRIP11, TRPS1, YLPM1, HSPA4L, KCNA4, GOLGB1, PTPN12, IGSF1, GLDC, DNMT1, ASMTL, CELSR2, FLT1, PTPN13, SLC12A6, TRIM24, LIPC, TRPC6, SACS, MTNR1B, PKN2, MNDA, CIITA, CACNA1S, HIVEP2, ARHGEF4, CEP152, MCC, COL5A1, BRDT, CR2, TRPC1, ZNF804A, ACTL7A, ATRNL1, KMO, SCN10A, LRRFIP2, TGIF1, RAI14, NUMA1, CPNE4, ZNF334, PCDH18, ITPR1, AXIN2, PPFIBP2, THBS2, NPY5R, RXFP2, CDH9, ZMYM2, SLC1A6, RASA2, MYOM1, GRIK3, CEP164, SI, DCP2, SEMA3A, WWP1, TTC3, RAPGEF2, SYNE2, ALMS1, HOXC10, YTHDC1, POLA1, MYO18A, CBLB, PRDM2, MPDZ, ARHGAP21, MYH13, ZNF148, NRAS, CACNA1A, EPHA7, INTS4, LIFR, RIMS2, CACNG3, HERC5, DTNA, ITGAX, CEP290, BRD10, TRPM7, ZNF7, RAB3C, MRC1, KRAS, SHANK1, CALD1, PTPRO, BICD1, GRM8, TAF1L, PMS2, NCOA3, FCRL3, FER, NOL8, CYP11B1, SCN3A, FSHR, GNAS, GABBR1, PKNOX1, ANK2, KSR2, ABCC2, GFRA1, ETS1, SORCS1, NES, MYO5A, TUBGCP5, SLC12A4, GRIN2A, JAKMIP1, PZP, PRUNE2, MED1, PCDH17, WNK1, MAGI2, KIF1A, ZSCAN20, CCNE2, CDC42BPA, ZNF197, DUOX1, MME, FBN1, NOS1, ST8SIA4, C5, RIF1, MLLT10, GLI3, GABRG1, RPH3A, MAST3, CTNNB1, GTF3C2, NSMAF, RELN, CDH4, ABCC9, ASPM, SCN2A, NCAM2, OBSCN, TRPC7, MAGEC1, PDE4DIP, CARD11, NTRK3, CSNK1A1L, FOXP2, RO60, USP28, DAPK1, CPAMD8, TP53BP1, NTN4, GABRB3, NID2, SELP, HSPA4, TRIM9, FGF13, PTPRD, MDC1, FN1, ABCB4, IGF2R, TOPORS, EVPL, APOB, IL3RA, HERC1, PUM1, PIWIL1, NIN, PPFIBP1, MYT1, OFD1, GLI1, IRS4, DYNC2H1, SOX9, ABCB5, PCSK1, EPHB1, CRYBB1, HDAC9, DCC, ANKRD12, ESRRG, SALL1, PAH, BAZ1B, MARK1, GRM5, CEP170, RET, PDCD11, CNKSR2, MAP1A, PDHA2, CMKLR1, LYST, PTEN, DIAPH3, TIAM1, DYNC1H1, MAGI1, CDH19, CNTNAP2, MCM8, UBE4B, KIF2B, C4BPA, CHRD, CACNA1C, SLC4A3, AKAP6, UACA, CNGB3, PCNT, IQGAP2, ASXL2, TRIP12, MGAM, ZNF594, MYOCD, SNTG2, LAMA1, SETD5, F5, UBR2, MUSK, NLRC4, MYH2, DNMT3B, LRP12, CHD6, ABCB1, ZNF208, MERTK, SMARCD1, IPO8, MAP2, MMP16, NFKB1, TLR2, RASGRP3, CFH, CPE, CCKBR, DST, LBR, DNM2, CAD, TNIK, LRP2, GRIA3, VWF, PHACTR3, MITF, POGZ, CDH23, ABCB11, IRS1, ZNF679, PARP14, CHD9, TACR3, ZSWIM2, KCNH1, TG, WDR33, PLXND1, SIGLEC1, MCF2L2, MYH1, SETBP1, HRG, RGS9, RBP3, MYPN, DMXL2, ESR1, VLDLR, R3HDM1, HK3, RRBP1, KCNQ5, DOCK3, AK5, PEG3, KRT6A, ZNF91, VCAM1, ITGA2B, GRM7, GRIA4, GABBR2, ZEB2, ZNFX1, PTPN4, CACNA1E, TRIM69, SPOCK3, PRPF40B, ITSN1, CCNB3, LAMA4, MOS, ANKRD44, TRRAP, KCNV2, SOX5, CELSR3, KCNB2, GUCY1A2, SPTB, PTHLH, ABCA1, LRRCC1, NUP205, SMAD4, F13B, ROBO1, EP300, RP1, GOLGA4, WIPF1, RB1CC1, ZNF521, ZBTB24, SPTBN2, NIPBL, TPH1, PPP1R12B, NRXN3, FBN2, NBEA, EML1, TEP1, PCLO, FANCM, SRRM2, CAND2, ZNF440, BCL9, ITPR2, HTR2A, TRPM6, TBC1D4, FGA, ABCG2, BRAF, CDH12, RPS6KC1, AKAP7, ITGA4, NF1, KIAA0319, HLTF, SETD2, DGKH, GRIK2, XRCC5, CYP7B1, MSH2, SVIL, NLRP4, NOVA1, IL1RAPL1, STAT2, BLM, TRHDE, CMYA5, TNC, ABCC1, SYNE1, AKR1B1, PTPRM, ATP6V0A4, HTR3A, GRM3, ANKS1B, SUPT5H, USH2A, CNOT1, HEATR1, TRPC4, NOMO1, C8A, PTPRK, BANK1, CREBBP, PKHD1, CRY1, PAX5, HERC2, SMARCA1, SATB2, ADAM9, CDH18, PLXNA2, ATRX, CENPE, BCL9L, NUP155, F8, ITGA9, STAB1, JAK1, LATS1, PIGG, NCOR2, SOX6, KCNQ3, PTPN11, HCN4, SPTAN1, DNER, MEGF10, NLGN1, SHPRH, VCAN, CCDC50, EXPH5, TNFSF4, TUB, DYSF, TLR6, MPO, CECR2, OTUD7B, LSR, ICAM5, EVC2, UTRN, ABCC8, JMJD1C, CHGB, CNTN1, RSF1, TLR3, PTPRZ1, VPS52, WDR7, PKNOX2, SYNJ1, CELSR1, PCDHA6, ANK1, MAML3, MSH6, LMO7, FXR1, FAT4, SON, COL11A1, ITGA8, CCR5, CACNB2, CRMP1, DLC1, DNM3, CLSPN, NLRP3, TRPV6, DSCAML1, CLTCL1, PHKA2, KCNA2, KCNA10, AHNAK, SNRNP200, PTPN14, IVNS1ABP, EXOC6B, STAT1, SYT16, ST8SIA3, PRKD3, MAP2K4, LRP1B, SMARCA4, LRRC4C, MAP4K3, ANK3, PPFIA1, ZNF646, CKMT2, TP53, MEGF8, GPR37, BSN, MYO18B, DOCK7, DOCK8, ATM, OR1G1, INPP5D, AASS, AP3B1, COL4A5, HDLBP, DOCK10, CTNND2, SCN4A, SLC9A1, EHD1, DYNC1I1, TJP1, EPHA5, IL17RD, COL1A2, BCHE, MMRN1, KHDRBS2, GTF3C1, C3AR1, VPS13D, ROBO2, CDK8, APC, MYO10, CDC14A, COL6A1, COPB1, LRP6, NFASC, SNX19, ZFPM2, RLF, ARFGEF1, STAU1, TCF4, FMNL2, DENND4A, ASH1L, DRP2, WNT2, DOCK1, KALRN, A2M, DOCK2, ROS1, AMPD1, CR1, FGD6, KIF5C, ZNF638, SEC24A, DAPK3, POLR1B, NRG1, AKAP12, NLRP12, CUBN, MAST1, GABRG2, MACF1, LILRB1, DPYD, EIF3A, LRP8, CACNA1F, NRXN1, COL5A2, JAKMIP2, ZFYVE9, TLN1, IPO11, NEB, CHD8, FMNL3, SMAD3, LAMA2, SYT6, ABL2, ARID2, DLG2, GALNT14, SCN8A, THOC1, NID1, PDE10A, MAP7, NUP214, NEBL, MMP2, WDR13, ATR, PRKDC, PCCA, KDR, GYS2, LIG4, NLGN4X, SMG7, RANBP2, PPP2R3A, AHCTF1, MCF2, ACTN2, LCT, CPAP, GRIP1, TMPRSS11A, SLC6A12, LRRC7, HECW1, C6, PAXIP1, CTCF, CDH2, BIRC6, ARFGEF2, KL, RDX, TOP1, LAMA3, DIS3, POLR1A, ERBB2, SMARCC2, SHROOM2, PTPRH, DAAM1, NELL2, USP54, LAMB2, LAMA5, SLC27A6, FRMPD4, OPCML, NPHP4, ACVR2A, TPR, NCBP1, HECW2

Column: 12967_2025_6908_MOESM1_ESM.xlsx-sheet_4-Unnamed_28
Genes (313): XPO1, ZNF563, LRRC31, KIF13B, PDP1, GPAM, CACNB2, PEX3, CCDC50, SLC5A8, NEXN, KDM5D, VPS50, WDTC1, ZFP14, LRRTM4, MAPK8, SH3PXD2B, PIK3R1, RFX6, ZNF439, FBXW7, ARHGAP10, NUMA1, RGS4, RPAP3, CRMP1, TRPM7, CTNNB1, TMPRSS11A, TBC1D7, ARID1A, PIK3CB, DCC, SLC15A1, IL1RAPL2, CBL, ESF1, TTK, ZC3HAV1, ZNF732, MYT1, ZC3H14, ITK, U2SURP, PTEN, INPP5D, DNAI3, PASD1, NFASC, C7, SPZ1, SPINK5, CNTNAP4, CEP83, ZNF7, PPFIA2, CYP4F11, GCC1, TMEM185A, FBXW10B, KSR2, SLC12A6, USF3, CRYBB1, DOCK1, FSCB, PI15, ZNF721, MBOAT2, ERBB3, MTF2, WWC1, MEIS2, BMP10, ATPSCKMT, GALNT14, ETS1, SLC9A4, PPFIBP2, PNLDC1, BTBD7, SPTB, KAT2B, ZNF415, GAS2L3, GLB1L3, SLC22A15, BICD1, PSMC5, RASGRF2, ATP2B4, ZMAT1, EMILIN2, GORASP2, POLN, FBXO15, DSG4, ZNF101, JCHAIN, RASA1, MAML3, NPHS1, LILRB3, AP4E1, KIT, C8A, AMER1, DRP2, EXOC4, MAP10, DOCK8, SLCO6A1, DIS3, R3HDM1, GABRB3, MAN1A2, CR1, PHACTR3, BCORL1, PCBP1, LATS1, WWC2, MAP2K4, CCDC30, ST18, TRPC7, PRKCG, ADCY9, ZNF492, LACTB, HEG1, ZNF846, KMO, DOCK10, TP53, ATXN3L, LRCH1, CAPRIN2, HIP1R, GNG11, MATCAP2, RTN1, F13A1, NLRP4, TSHZ1, ZNF385B, CCDC158, NAP1L3, PLB1, HPD, AQR, EFHB, ZNF14, CUL2, ZNF440, ZNF583, ZNF117, P2RY14, PIK3C2B, ZNF678, KIAA0408, ITGA10, EDNRB, FZD10, INSC, GRK3, NTN4, PDCD6IP, TOX, FER, SLFN13, ZNF616, APC, ARHGAP32, YTHDC1, H2BC14, EPHA3, KCNC2, ADCY10, CCDC83, TENM3, LVRN, ALK, ZNF140, SGPP1, GP2, TRIM24, GPR149, MSH2, MED23, LBR, TRHR, ZNF425, SOX9, ATP4A, KCNA10, CYP2A6, SUGCT, NGLY1, IL3RA, ASNSD1, MOCOS, ATP8A1, NRG3, ZNF445, CR2, SLC26A4, OR7E24, SASH1, FGF5, ADAMTS19, NLRP13, DIP2C, CHCT1, LCT, YTHDC2, IREB2, LIX1, PAPOLB, IL1RAPL1, KLHL1, TMEFF2, PLCZ1, C19orf18, ATP13A5, CDH6, HAO2, DNMT1, CWF19L2, DNAJC24, KDM1A, SEMA3A, ZNF266, PIK3CA, MRE11, EBF3, CEP104, P3H1, FAM13C, MADD, ITSN2, UBE3B, TUBGCP3, ERBB2, ALX1, ATM, DMBT1, ESR1, UGT3A2, SIK2, HSP90B1, OR51B4, ZNF841, NRAS, SPARC, NPAP1, ADGRA3, ADCY2, ZSCAN20, KIF21A, MC5R, BRWD1, SPTLC3, BACH1, SLFN11, ZNF571, FLT3, CHAMP1, ZFP2, CMKLR1, HTR5A, ST8SIA4, RSPH10B2, TOP1, DNMT3B, POPDC1, PCDHB16, MAPT, C2CD5, THOC1, QRICH2, HTR1E, MAEL, ZNF471, ZNF311, FHDC1, TBCCD1, AASS, ACVR2A, ITGAV, SMAD4, LRRC40, MOS, NAA25, FBLN7, PDE4DIP, PPP1R9A, SUPT16H, TPTE2, FGF13, DHX36, LARGE2, IFI44L, CSF2RA, CEP126, FILIP1, TLR4, KRAS, CDC73, COL4A5, SYK, NBPF15

Column: 12967_2025_6908_MOESM1_ESM.xlsx-sheet_4-Unnamed_31
Genes (459): TAF4, PTPN11, KDR, TLL1, CREBBP, JAK1, ANK1, RGS4, KIF2B, DYNC1I1, LAMB3, KRAS, TGIF1, CNTNAP2, COL6A1, AKAP9, TNXB, LPA, NUMA1, SMC4, MYO18A, DYNC1H1, CDK12, APOB, NLGN1, HTR1E, PTEN, ACTB, LAMA2, DYNC2H1, RANBP2, AKAP11, EEF1A1, EPHA3, RASGRF2, ITGAV, CRMP1, GTF3C1, TPR, BCL9, AKAP6, GTF2IRD1, TOP3A, BCL6, MAP1B, SPTB, MYO3A, COLGALT2, LRP12, SOX9, AMER1, EPB41, MYO9A, FN1, PDE4DIP, PIK3C2B, CALD1, NEB, DAPK3, PMS2, TAF3, NFASC, PCLO, TOP2A, FBN3, IQGAP2, IGF2R, UBR4, CUBN, RBBP6, ATF1, C6, NLRP4, SYNJ1, ITSN1, STAG1, ERBB2, AP3B1, SCAF4, CFTR, ARHGAP21, MAPT, ABL2, FLT1, DRD5, F8, DOCK1, CSF2RA, BAZ1B, ACSL3, COL5A2, ME1, ARHGAP32, TNC, EP400, ROBO1, GRM3, SH3KBP1, SYK, NID1, BRCA2, C5, KIDINS220, NCOR1, TNFAIP3, PTPRF, EPHA7, KIF20B, NCOA3, CR1, EP300, COL6A3, DCC, ACTN2, EIF4G1, SETD1A, GNAS, COL4A5, FASN, OSBPL1A, SMARCD2, DSCAM, XRCC5, FLNA, BRAF, POLA1, IPO8, PLCD1, DOCK2, CENPE, CUL2, NSD1, CACNA1A, KCNC2, TUB, MCM4, MYO18B, CTCF, KCNB2, CEP170, HACE1, ACVR1B, ARID2, HS3ST3B1, NRXN1, TGFBR3, MYO5A, TRIP12, ASCC3, ARHGEF4, MMP2, AKAP13, ANK2, PCBP1, CHD8, DNM2, NCOR2, ITGB2, HLA-A, MED13, NUP155, CLTC, MYOF, ADAMTS19, RAD51AP1, LAMA5, SMAD4, ITGA4, GRIK2, EGR1, RIF1, TNR, MUC16, HERC1, PPP2R3A, FBN1, MYH4, ACE, DST, PIK3CA, CACNA1B, NBN, NUP205, POU2F1, PLK1, HGF, TCF7L2, CBLB, GLI1, NOTCH3, PRKAR2B, KDM1A, DNMT1, ACVR2A, SCN1A, NRAS, SRSF5, AXIN2, RASGRP4, ITPR2, PRPF6, TNKS2, NCAM2, ADCY1, APC, COL1A1, BRCA1, COL9A1, ITGA2B, CDC73, NEK2, ACSL4, SPTBN2, VCAN, PLXND1, HMGCS2, MICAL3, HDAC9, PAPPA, NOS1, HSPA4, EXOC4, DLG2, PTPRK, ARAP3, POLR2B, IDE, EPHA5, NBEA, PTPN12, OBSCN, GUCY1A2, YLPM1, CDH6, USP10, GTPBP4, B2M, ADAM28, PPFIA2, GRIN3A, CTR9, CDC27, LRP8, RIN1, PSMD1, KIF21A, PRDM1, THSD7A, ATM, WNK1, PCNT, SYNE2, CACNG3, CPE, SMAD2, RXFP2, USP19, GLI3, INF2, PRKCG, TOPBP1, CFH, MRPS2, SMARCA2, SHANK1, ARID5B, C8A, CEP290, ROCK1, FABP1, LIPC, NR0B1, TEX15, LRP4, PCSK1, PAPPA2, PYGL, RASA4B, AR, SPEN, CAD, DNAH2, CCNT2, ADCY8, ITSN2, TRIP10, SNRNP200, ATP2B2, MYO10, COL7A1, TP53, VCAM1, DDX46, NRXN2, TFPI, BRD8, TTN, CTNNB1, PREX1, TAF1L, TIAM1, PCCA, FER, GOLGB1, COL3A1, STAT1, COL5A1, ASH1L, VLDLR, VWF, SAMHD1, PNPT1, ABCA1, ROBO2, EVC2, DLG5, HECW1, MUC4, UBE3B, MYH13, FMN1, CDH13, TRRAP, STAB2, RAPGEF2, REV3L, RGS9, FLNC, CARD11, BMAL1, GRM8, GOLGA4, MAP2K4, CNOT1, GLI2, LTBP4, HSP90B1, KPNA4, FBXW10B, PKN2, PAPOLA, ARHGAP10, MYH8, TIMP1, SCN8A, ANK3, TJP1, SART1, IFNAR2, PRKCD, HERC2, CEP152, GLUD2, VTN, SYNE1, LAMA3, USP24, LRP2, GUCY2F, KIF1A, STAB1, DLC1, ZW10, PIK3CB, PLXNA3, LRP6, FBN2, DMD, PLCZ1, LAMA1, PTPRZ1, COL4A1, COPB1, SVIL, COL11A1, BIRC2, RPAP3, CACNA1C, LIG1, NF1, RBBP7, MEF2C, CACNA1E, GRIN2A, USP9X, HDLBP, XPO1, ECT2, SCN3A, GABRB3, SIM1, SCN2A, TG, CIT, WWP1, ERBB4, PARP1, CPT1A, ARID1B, LAMB2, SCN5A, DYSF, TNS1, SPTBN5, RTN1, DLL1, LRP1, FBXW7, TP53BP1, PRP4K, SMC1A, ARFGEF1, NFATC2, MME, GLDC, FLT3, UBR5, ESR1, CNOT4, HSPA1L, BLM, RELN, BMP10, DOCK10, RPS6, PCM1, KCNA4, ERBB3, ALOX5, MAPK8, RIMS1, CACNA1S, CDH2, CTNNA1, PBRM1, NUP214, ITK, PIKFYVE, CNTN1, ZBTB17, STAT2, PC, DAPK1, PTPN13, STK11, DZIP3, IRS1, SIN3A, HUWE1, DOCK3, ADAMTS12, LMNB1, RSF1, JUP, PRKDC, ARID1A, KALRN, AKR1B1, A2M

Column: 12967_2025_6908_MOESM1_ESM.xlsx-sheet_4-Unnamed_34
Genes (418): CUL2, NF1, KCNC2, PIK3C2B, EPHA3, ATM, DOCK1, FER, CDC27, FBN1, PCM1, PTPN11, MAP2K4, SYNE1, AMY2A, OBSCN, MYO18A, HMGCS2, CCNT2, EPHA7, B2M, PKN2, A2M, CTR9, HUWE1, MMP2, KIF1A, ANK3, DST, TNFAIP3, GLI3, DYNC1I1, ADAMTS12, ITGAV, APC, VLDLR, DMD, RANBP2, SPTBN2, PPP3CC, PRDM1, CSF2RA, SALL1, CDC73, APOB, CNOT4, ME1, COL5A2, PMS2, VCAM1, PIK3CA, ACTN2, KIF20B, NUP155, SCN3A, CACNA1A, PRPF6, PLK1, LRP12, LPA, TTN, OGDHL, FN1, ERBB2, DOCK10, STK11, CACNA1C, MCM4, PNPT1, EPHA5, DHDDS, SMARCA2, LIG1, HSPA4, DLC1, CHRD, NLGN1, WNK1, PRKCG, NBN, CTNNB1, MAP3K21, RPS6, C8A, EP300, NCOR2, IDE, NAA25, TGIF1, HDLBP, PAPOLA, UBR5, ARAP3, LMNB1, SMAD2, FABP1, KRAS, DZIP3, NUP214, DNM2, ADCY1, TNR, NCAM2, PTPN12, EEF1A1, CARD11, COL4A5, DAPK1, SCN2A, RGS4, ABL2, HECW1, TGFBR3, ATF1, OSBPL1A, PRKCD, F8, RBBP6, TIAM1, VCAN, PSMD1, SAMHD1, LIPC, CFTR, DCC, C1QA, FLT3, TJP1, SMAD4, PBRM1, TRIP10, IGF2R, HERC2, FBXW7, MYO5A, LAMB2, GLI2, CACNG3, SVIL, DDX46, VWF, LAMA3, HACE1, CREBBP, MYO10, COL9A1, STAT1, SYNE2, CACNA1E, RXFP2, GTPBP4, KDR, ITGA2B, KDM1A, PC, COPB1, PPP2R3A, SCN1A, AMER1, RASA4B, SCN5A, PHIP, CEP152, SMARCD2, KALRN, CUBN, CDH2, RASGRF2, NOTCH3, TAF4, MYO9A, FBXW10B, KPNA4, RAD51AP1, TAF3, AKAP9, TP53, GOLGA4, EGR1, GOLGB1, GRIN2A, COL1A1, ANK2, PYGL, NUP205, BLM, XRCC5, PIKFYVE, PTPN13, WDHD1, USP9X, DYSF, ARFGEF1, CEP290, GRIN3A, BRAF, USP10, GLUD2, MED13, COL3A1, TCF7L2, RELN, AKAP6, ADCY8, SCN8A, PTPRK, PLXNA3, GPAM, NFATC2, GRM8, CR1, SPEN, HGF, ITK, ZW10, ITGB2, HTR1E, COL6A3, XPO1, NEK2, POLR2B, ARID1A, LAMB3, CTNNA1, TOP3A, FLNA, TRIP12, TAF1L, MAPT, ACTB, LRP8, C4BPA, MYH4, PARP1, PCNT, TNXB, STAT2, GUCY1A2, GRM3, FASN, MYO18B, MAPK8, CAD, STAG1, PIK3CB, TNS1, ACE, BRCA2, STAB2, C5, SIN3A, C6, RIF1, ARHGAP10, DYNC2H1, IQGAP2, CLTC, ITPR2, GNAS, PCSK1, DYNC1H1, LAMA2, IPO8, CPE, BIRC2, SPTBN5, PCBP1, PAPPA2, SMC1A, RIMS1, CDH9, AKAP13, CEP170, ITSN1, DLG2, DLL1, AP3B1, SYK, GRIK2, ACVR2A, NID1, RGS9, ADAMTS19, NR0B1, DOCK2, FBN3, MME, JAK1, COL5A1, ERBB4, NOS1, THSD7A, SRSF5, DAPK3, ABCA1, GUCY2F, PRKDC, ERBB3, LAMA5, UBR4, NRAS, TUB, PRKAR2B, HERC1, EHD1, MUC4, NEB, CBLB, RIN1, ROBO1, EIF4G1, KCNA4, IFNAR2, COL11A1, TG, BMAL1, ESR1, VTN, NLRP4, ARHGEF4, ALOX5, KIF21A, FLNC, ROBO2, LAMA1, IRS1, LRP2, JUP, RBBP7, DSCAM, BCL6, KIF2B, FLT1, BRCA1, PTEN, ITGA4, ATP2B2, SH3KBP1, LRP1, SYNJ1, GLI1, MUC16, ZBTB17, REV3L, CACNA1S, FBN2, HS3ST3B1, PLCD1, HDAC9, PTPRF, NRXN2, ATP2A1, ZSWIM2, RAPGEF2, ARHGAP21, TP53BP1, CTCF, SART1, TNKS2, CENPE, NFASC, AXIN2, MYH8, MEF2C, NCOA3, ANK1, CDK12, PLCZ1, PDE4DIP, CNTN1, ASH1L, COL6A1, TPR, RASGRP4, CRMP1, MYL9, HSP90B1, DOCK3, COL4A1, CALD1, CPT1A, GABRB3, SPTB, CD22, CDH13, ECT2, SNRNP200, DRD5, KIDINS220, GTF2IRD1, TIMP1, TRRAP, NCOR1, CIT, ROCK1, DNMT1, EP400, GRK3, MYOF, LRP6, PPFIA2, BMP10, CHD8, COL7A1, ARHGAP32, UBE3B, EXOC4, BCL9, NUMA1, POU2F1, CACNA1B, AR, PREX1, NRXN1, SHANK1, WWP1, MAP1B, SOX9

Column: 12967_2025_6908_MOESM2_ESM.xlsx-sheet_8-Unnamed_8
Genes (87): SPTBN4, IGLL1, FAM209A, HRK, TMEM196, TBX5, ITGAD, DMRT3, DPF1, MOG, PGPEP1L, UNC80, NECAB2, SGCG, CACNG5, ADRB3, CFAP95, FOXD3, LGALS12, NPAS4, CDC20B, CDH15, OOSP1, SLC35F3, DLGAP2, OR5K2, XKR5, LHX1, NXPH2, OR10AC1, SCGB3A2, KRT24, MUC19, RCAN2, CMTM5, PRRT4, IL1RAPL1, NPPC, RASGEF1C, GATA5, STON1-GTF2A1L, CYP26A1, SLC22A31, POU3F4, TRHR, DCAF12L2, DMRT1, MYT1L, HEPACAM, DCDC1, PCDH11Y, GNMT, OR3A2, AANAT, ADAM11, ENPP7, SRD5A2, CLEC4M, GATA4, SIGLEC11, ACTBL2, SLC18A3, WNT8B, EN1, TTC29, MAS1L, HTR3A, HES7, MAGEE2, MROH2B, NGB, SERTM1, CD300LG, KRT27, FOXL2NB, OR2L13, TNNT3, NPY, OLAH, ATCAY, CUZD1, PHOX2A, CCL1, DAW1, EXTL1, CT83, CCNA1

Column: 12967_2025_6908_MOESM2_ESM.xlsx-sheet_8-Unnamed_12; 12967_2025_6908_MOESM2_ESM.xlsx-sheet_8-Unnamed_13
Genes (399): ADCY5, LIFR, LYVE1, GALNT17, RALYL, CORO6, REEP2, FGF10, SGCA, PRND, NEFM, SFRP1, PKNOX2, TCEAL5, ADCY2, SPEG, SORCS3, TAFA4, PDZD4, CLDN11, UST, ST8SIA3, SYT5, ANKRD1, ZNF676, CHL1, ECRG4, FGFR2, GAP43, DPP6, NUDT10, SLC5A7, RAB9B, NPAS3, SCN11A, ANKRD53, SLC8A3, PTN, DKK1, ADGRB3, PNMA8C, POPDC2, CHRNA6, RP1L1, PDE2A, DNAAF9, CILP, INA, C11orf87, OPRM1, MMRN1, SORCS1, ADHFE1, PIRT, MPPED2, NTN1, FAM107A, CLCNKB, PEG3, PHOX2B, AMER2, MYOM1, WNT9A, PLCXD3, BNC2, MAB21L1, ANKRD35, RNF150, IGSF11, NEFH, CHRNA3, NPTX1, TCHH, ABI3BP, FAM43B, CRTAC1, SPX, CAVIN2, KCNIP3, GALR1, MRGPRF, CRYAB, PCOLCE2, SLIT2, LGI3, SFTPD, MAP6, TMEM35A, FMN2, KCNK2, LDLRAD1, POMC, TUB, NUDT11, JPH4, AGTR1, NEFL, KIF5C, KLK8, CELF4, LYNX1, FRMPD4, BEND5, EPHX3, ADCYAP1R1, DTNA, SLC16A12, PRIMA1, BHMT2, GPR88, HAND2, GREM2, SEZ6L, ADAM33, GPM6A, C1QTNF7, TLL1, MTUS2, NTMT2, LDLRAD2, RBFOX3, SNCG, SLC17A7, ARMCX1, TCEAL2, GNAO1, C8orf88, CNTNAP3, LRAT, DNAJB5, ASB5, CDON, MASP1, PACSIN1, ELFN2, CEND1, NTNG1, PLCD4, FBXL22, PLP1, PTPRZ1, GRIA1, EML1, NAP1L2, CXCL12, RSPO1, TUBB4A, CHRM2, DOCK3, RIC3, ZNF728, PPP1R1A, SRPX, PANX2, ASTN1, FAM124A, RBPMS2, SV2B, WNT7A, DPYSL5, RND2, SCN2B, PLEKHG4B, ZNF835, SCUBE2, PLEKHO1, SHISA3, KCNIP1, ASB2, KLHDC8B, CDO1, PLA2G5, CPEB1, LRFN5, BMX, NTRK3, SOX10, FAXC, DUSP26, IGFBP6, TMEM59L, CLEC3B, MAMDC2, AARD, PDZRN4, KLHL10, ACKR1, KCTD8, CCL21, SNAP25, PHF24, ATP6V1G2, NRSN1, ATRNL1, SYT15, PIANP, C14orf132, GPR26, FXYD6, CCDC169, ARHGEF25, TENT5B, ACTL6B, SLC7A14, RIMS4, STUM, ADAMTSL1, DCX, PCP4L1, TMEM130, TMEFF2, PPP2R2B, ANKRD65, AKAP6, CYP11A1, CNR1, PSD, SCARA3, TAGLN3, HS6ST3, PCSK2, BEX1, LY6H, ADAMTS18, RGMA, LRCH2, ATP1B2, CNTFR, DIRAS1, CLDN5, RBM20, ARPP21, SMIM43, MAPT, INSYN1, CACNA1H, PYGM, ELAVL4, SPOCK3, DCLK1, WSCD2, SLIT3, SLC8A2, RAB3C, RELN, PRDM6, KHDRBS2, SYT15B, RORB, ZBTB16, CLMP, SOBP, SNAP91, NAP1L3, STMN4, CYS1, STON1, CHRM4, SPATA4, PENK, TCEAL7, LGI1, CNTN1, CPED1, GFI1B, CACNA2D1, SNCA, DEMA1, KIF1A, GSTM5, FRRS1L, NXPH3, SPHKAP, SNTG2, NEXMIF, VIT, CARTPT, PNCK, METTL24, MFAP4, GRIN2A, CILP2, SHISAL1, PRPH, ABCB5, PI16, HSPB7, KCNA5, MYOC, FGFBP2, C8orf74, SMYD1, RGS2, SALL2, ANXA8, PGR, HPCAL4, JPH3, TGFB1I1, AQP5, PPP1R14A, PCDH7, SYT9, GALNT16, EDIL3, NKAPL, CLIP3, TDRD10, GLI3, POPDC1, PTH1R, MAB21L2, LDB3, SLITRK3, MAP1A, ZNF385B, VIPR2, GYPC, TMEM74, SYPL2, GPRASP1, GPIHBP1, TMOD1, DPT, PRICKLE2, SCRG1, PPP1R3C, HSPB6, MYOCD, SEMA3D, LIMS2, HLF, C4orf50, XKR4, TACR1, GRIK5, PTCHD1, CNTN4, KCNA1, ZDHHC15, NGFR, ATP2B2, UPK2, BAALC, ADAMTSL3, KCNK3, RGS22, NKX3-2, PCDH10, MAPK4, NOS1, AR, SYT8, ANK2, TMEM100, SYNGR1, LRRN2, SLC35F1, EPHA5, SEMA3G, CALY, MPDZ, NHSL2, MEIS1, JAM3, STXBP5L, CNGA3, CCN5, ALK, DACT3, CLDN10, SCN3B, MYH2, LONRF2, SMIM28, NSG2, ADD2, JAM2, VEGFD, KRT6C, NACAD, CASQ1, HAND1, SCN7A, PALM, TSPYL5, AFF3, IGFL1, MFAP5, THBS4, KCNQ5, NLGN4X, CADM3, KCNB1, CAND2, MORN5, GRIA2, ADRA1A, TRIM9

Column: 12967_2025_6908_MOESM3_ESM.xlsx-DEGs_BLCA-Unnamed_10
Genes (962): METTL21C, TRPM8, SYT16, CMA1, SLC8A3, RNF222, TPSD1, PLPP4, ZDHHC19, PRSS27, SORCS1, ZNF536, ADGRA2, SLC2A4, KRT9, APOC1, CST4, COL6A5, ADAMTS8, DUSP9, PDZK1, PER1, H4C4, BHMT2, LRRC2, CDKL4, SIGLEC5, CSDC2, LRRIQ4, RLN1, RXFP1, ABRA, MEX3A, GPIHBP1, PRDM12, C16orf89, DYNAP, TIPE3, MRGPRF, CSGALNACT1, IL12RB2, CENPA, MTFR2, RAC3, NT5C1A, XRCC2, EVA1A, SBK1, HAND1, FAM217A, CACNG4, TERT, ITPKB, KLF4, SPMAP2L, MUCL3, SPATA32, C19orf84, RND1, SKA3, NLRP2B, H4C9, DAAM2, MRGPRE, KCNQ4, H3C12, SLC26A5, LDB3, CCR3, DOK6, HDAC10, IL13, PIMREG, CSAG3, C11orf96, ABCC8, ACTBL2, DEFB126, EN2, ADCYAP1, CELF4, TMEM35A, FOXD3, ZCCHC24, PODXL2, CLDN2, FABP6, PGR, NEIL3, ZDHHC11B, GNG4, METTL24, PCDH20, PAQR4, SAPCD1, RNF122, C1QTNF4, IGFL4, HDC, ARHGEF25, PRRG3, ABCB5, H2BC9, RYR3, SMTNL2, PKIG, KCNN2, ADM2, H4C14, P2RX1, SCN2B, CXCR2, HGD, KREMEN2, ENKUR, BEST3, NCAPG, FAM110D, NEXMIF, RUMY1, RGN, BMERB1, SLC13A5, CHRNA1, KBTBD13, RANBP3L, RGS20, FFAR3, CDC25C, PPFIA4, NEURL1, SH3BGR, ATP1A3, PODN, DDN, RSPO2, ODAPH, SKA1, VSTM2A, CRLF2, TLX2, ASCL5, UGT1A7, CACNA1H, OR5K2, KLF17, ARID5A, GLP1R, STUM, FXYD1, LONRF2, AMBP, RIPPLY3, MYL11, MYOCOS, TMSB15A, CDT1, ONECUT1, TMC2, H2AC13, H2AC12, SLC24A3, IGSF10, CMTM5, C5orf46, C4orf54, RCAN2, CABS1, H2AC8, CAMK2N2, ERCC6L, NKAPL, AGTR1, SNTG2, CASP5, RYR2, HINT2, C8orf88, NACC2, SPATA4, B4GALNT2, KCNJ3, H2BC17, FCER1A, MAPK15, RNF186, FOXL2, ZNF556, SHISA6, TBX1, GATA1, GNG7, PRIMA1, RTL5, HSD17B6, ZG16, GBP7, FBXW12, AMH, SHH, SCN7A, SIX1, SLC39A5, COL19A1, SCO2, MAPT, ULBP2, HABP2, CYP27B1, MNX1, GATA6, EBF2, INSYN1, RBFOX3, H2BC26, SUPT20HL1, CA9, SMKR1, TMEM191C, MMP8, IL1RAPL1, DMRT1, DMPK, BIN1, TMEM191B, NT5DC4, C1QTNF9, ABCG8, GSTM5, ORC1, ACTA1, PDIA2, PAX6, ITIH2, ITIH6, FSD1, FAM227A, RUMY3, SMTNL1, FANCD2OS, SYPL2, LRRC3B, OR7C1, MIOX, RHBG, KCNA7, PTH1R, LAMC3, MAP1A, SMIM24, TMEM108, SPAG6, CPNE6, MYOM3, ROR1, TMEM229A, FBXL7, SMCO2, NFIX, MLIP, ANKRD62, PI16, LMOD3, HAP1, TLE6, MCIDAS, GDF10, TCAP, TRIM67, BDKRB1, RDM1, CPB2, BOC, FGF22, FGF9, IGF2BP3, GFY, AMZ1, CIMAP2, TP53INP2, WNT3, CIROP, KLF2, H2BC6, MEOX1, ACER1, CASKIN1, LRFN5, HOXC4, XKR4, HTR1B, SOX5, DEPDC1B, RBP3, GPBAR1, RNFT2, KIFC1, LIPI, PNPLA3, FOLR1, SEL1L2, SOX17, GPR19, TMT1B, VIT, BLM, NAGS, TRIM17, H2BC4, PCLAF, PITX2, CCDC194, FAIM2, SHISAL1, FAM171A2, SOBP, VSTM4, ATP1B2, ORC6, GALNT17, LMX1A, TCEAL2, CRCT1, KIF15, ZNF695, H4C12, ZIC5, PLIN4, ACOX2, CFD, TMEM74B, C1QTNF2, COX7A1, CKM, HOXC11, CHRNA6, KLHL10, ADAM33, TACR1, ZNF728, SHISA3, TRIM72, CUZD1, WNT7A, HIPK4, ZPLD1, H2BC3, DCDC1, SLCO6A1, DNASE1L2, FAT4, CYS1, CCDC150, RUMY2, TAS1R3, KIAA1210, RAPSN, FOSL1, RNASE10, TCF24, RAMP1, MYL3, H2BC11, DMRT2, CHRM2, APLN, SLC30A10, F10, FANCB, CDC20, KCNIP4, ACTN2, EME1, GALR1, DMGDH, PRR5-ARHGAP8, MKRN3, PRKG1, CLEC3A, STEAP1B, MKX, RBPMS2, CLEC3B, SPDYC, GATA5, TFR2, GREP1, CCNP, ADAMTSL3, SMIM36, CBX7, BARX1, PKDCC, TBR1, NXPH1, KCND3, GAL, GPR158, ALKAL2, ASPA, DHH, ANGPTL7, TREM2, SMPX, LHX5, MYOZ3, GPR17, SSX1, CDCA2, SLC8A2, H4C3, AHSG, RAI2, MSI1, SOX10, ACSM5, FANCA, H4C5, DCST1, MATN3, H3C7, ADAMTS20, ODAD1, CKMT2, PCARE, GRIN3B, DOC2A, MUSK, MT1A, PAGE5, AVPR2, GRM4, SSTR1, RAD54L, KCNA2, NDNF, KLC3, NMUR1, RCVRN, TTK, H1-5, GCSAML, H3C1, PYGM, ALOX15B, TCEAL7, PDE1C, TNNT1, CNIH2, DLX6, TM4SF19, HSD17B1, TSPAN18, NTRK3, AURKB, GPR146, NRXN2, CPA6, MASP1, CD300LG, RLN2, TUBB8, CENPI, PPP1R14A, PLPP7, PRSS8, QRFP, STRIP2, NCS1, HAND2, SLC10A4, ODAD2, FAM180B, KRT12, VIPR2, ADGRB3, CALHM3, SPEGNB, GRIK3, DGKG, OLFML1, SGO1, OTC, SLC5A5, CNNM1, PROZ, MT1H, GNAL, GREB1L, CPEB1, SYNGR4, FGF10, NTMT2, DISP3, SERPINC1, DUSP8, ATP6V0D2, CIMAP1C, ADCY2, SLC51B, GRIN1, APBB1, CAGE1, PTGES3L, ADCYAP1R1, NICOL1, GBX1, MARCHF4, LCT, RASGRP2, FXYD6, PTGDS, H2BC15, NCR3, CSTL1, SALL4, DLX4, PLAC9, LCTL, H2AC11, HAAO, PRDM6, ACY1, GPRASP1, MS4A2, TMEM132C, ARSF, GRAMD2A, KIF12, KCNJ6, TUB, ACTN3, OLFM1, STK31, DNAAF3, C21orf58, MROH2B, TROAP, TRIM71, STXBP6, CCDC60, DRC1, CELF2, GNAZ, KLF14, OTX1, H2BC13, LRP2, UHRF1, RNF112, GRIN2D, TAS2R38, FGF6, CKAP2L, LHB, MAGEA11, MROH7, SLC23A3, ARHGAP11B, DCT, TBX20, PLCL1, SOD3, ZNF724, INHA, DLX2, ADGRG4, CPZ, RAB9B, CACNB4, EGR3, FZD7, CCDC27, POLQ, PCSK1N, GHR, CCL14, PYCR1, HDAC4, ELOVL3, FOXH1, VSX1, KCNC3, DMRTA2, EPM2A, DCLK1, RAB37, SFRP5, PLK1, DPF1, GNAO1, MCM10, HSPB6, REEP2, HSPB7, SCUBE1, TTLL2, SYNC, DRAXIN, CACNA1E, MYRFL, ECEL1, GJB7, FBXL22, PLA2G5, GTF2H4, DLL3, TMEM213, CEND1, C1QTNF6, RECQL4, CFAP73, TMEM100, NKX6-2, RSPO1, STAB2, ECRG4, DNMT3B, GTSE1, CDC45, GUCA1C, TMEM145, ITGB1BP2, H2AC20, CCDC136, GREM2, GPRIN1, B3GNT4, NXPH4, MYO18B, POU4F1, SMIM45, ARHGAP20, FCRLB, SLC24A2, ARID3C, RGS22, GFRA2, FNDC1, RUNX1T1, ANKRD53, TENT5B, VCX, HIF3A, TRIM63, RNASEH2A, EGR2, H4C2, MYH16, C2CD4B, ARX, UCN2, S1PR5, KCNB1, FHL5, ZFPM2, SMR3A, ENTREP1, TAFA3, LGR5, SERPINB12, FBLN2, C20orf144, GINS1, RHEBL1, H2BC14, TMEM139, DTL, TEDC2, MMRN1, TPSAB1, GJC2, SGCA, ADRB3, ATP13A4, CST2, GUCA2A, LGI4, PCP2, C1QTNF7, CADM3, GNG3, DGKK, DNAJB13, MYRIP, PAEP, SMIM44, SPEG, STIL, KCNS1, MYZAP, CLDN9, USP2, RDH12, KRT79, VEGFD, CYP2A6, KRTAP4-1, BUB1B, OXER1, SRL, H3C2, FAM180A, FOXD1, TRPC3, LRRTM1, HPDL, CACNB2, PTPRN, PNPLA1, SMC1B, SGCG, CLEC5A, LRCH2, TPSB2, PARD3B, FAM163B, TNFRSF13B, DIO1, ADRA1D, CATSPERQ, RUMY4, VARS2, TAT, GPR15, H2AC4, MGARP, SPATA17, ANKRD34B, LHX9, DYNC1I1, STPG3, NXPH3, KCNK13, GPER1, LHX1, H2BC8, HLF, CFAP47, HOXC13, TUBB3, PELI2, RXRG, HOXC8, HOXC6, DCHS2, KCNS2, GKN2, TBX4, MUC22, CLSPN, VEPH1, PDZD4, CBX2, INHBE, CELSR3, NTF3, RFPL2, SCRG1, MAS1L, KISS1, LRRC31, OR2B6, CLPSL1, TAMALIN, FSHR, PPP4R4, TLL2, CCDC178, FGF11, CLDN5, TNS2, PTGFR, C10orf67, INMT, RASL10A, MYOM2, KCNK2, KCNA5, MAPK4, RSPH10B2, LBX2, HPR, TMEM252, SPEF1, CRB2, LCN12, SLC22A1, H2BC12, CTSG, VAX2, RNF182, CBLN1, KY, HOXC9, ADGRE1, SERPINA10, NTNG1, TWIST2, ENAM, LYPD1, PDZRN4, E2F7, LDLRAD2, TPSG1, MYLK2, PLCD4, PAPOLB, KCNK3, CFAP299, PCOLCE2, NPR1, H2BC10, STARD9, CDH15, AARD, MAMDC2, NMRK2, PPP1R1A, CDX1, AFF3, MAGEE2, OR1J4, CNGB1, CSF3, TNNI3, MARCHF10, MRM2, MAPK8IP2, GCKR, MYH2, SLC45A2, CDCA3, BLACAT1, C1orf105, PFKFB4, JAM2, CPT1B, CNGA3, EBF1, GPM6A, KLK11, PLEKHG4B, GRIK5, PABPC5, SAPCD2, GTSF1, EPHA5, EPHB1, LRRN4CL, GPC2, SLURP1, ULBP1, LPO, MORN5, ALPG, TSLP, RASD1, MTTP, PAMR1, AIFM3, RASL12, PHYHIP, RHAG, NKX3-2, RORB, SCN4B, SERTM1, TMEM52B, ASF1B, CYP2B6, KRT37, LAMP5, NR3C2, PLP1, KLHL35, KISS1R, PRR36, LRRC4B, FAM135B, KLHL30, DSCAML1, CGB5, ENPP6, ISL2, PRC1, CDHR2, TSHB, KIF18B, CAMK2A, MAST1, ZNF114, H3C8, PSD, LGI1, GPR26, ARC, PRDM7, KLHL33, MPZ, CLEC18A, CYP3A43, SNED1, SUN3, GJA3, RTN4R, OTOF, TBX5, MYT1, NEURL3, ELAVL2, SLC25A23, LEMD1, FETUB, TMEM52, H2BC7, H3C3, RHPN1, SPSB3, B4GALNT4, DMBX1, CFAP276, ASTL, GMCL2, FRMD5, DNAJB5, TAAR6, NEK2, C1QTNF12, CHD5, STON1-GTF2A1L, CATSPER1, ICAM5, DCAF12L1, ELANE, HMCN2, RDH16, SSC5D, TSACC, TPPP, RUNDC3A, CSF2, ZAR1L, KLHL41, XPNPEP2, SPACDR, MYL10, PKMYT1, OIP5, H2AC16, CHAC1, DBNDD2, TGFB1I1, ZNF726, PILRB, POPDC1, SIM2, PRKN, TMOD1, SEPTIN3, IGSF9B, LRRN4
